Source: Rummagene, which extracts columns of genes from supplementary tables. Genes are given as human symbols even where the study used another organism, and not in the table's order.

Genes (7): GAPDH, HAS3, HYAL1, MAPK8, MMP2, MMP9, TIMP3
Column: ijms-24-09425.pdf-5-Name; ijms-24-09425.nxml--Name
Caption: detection system (ABI, Waltham, MA, USA). Primers used in this study are listed in **Table 6**  Primers used in this studyCol1A1Col3A1ElastinHYAL1HAS3TIMP3MMP2MMP9JNKERKP38Smad2GAPDH

Paper: PMC10253923
